Source: Rummagene, which extracts columns of genes from supplementary tables. Genes are given as human symbols even where the study used another organism, and not in the table's order.

Genes (10): IL13, SFTPD, IL18, LOXL2, MMP7, CCL18, MUC1, CXCL10, CHI3L1, PRTN3
Column: fimmu-16-1630729.nxml-Table_1-Biomarkers

Paper: PMC12521453
